Paper: PMC7153862
Gene lists read by software from the paper's tables and supplementary files (Rummagene). Names were converted to human gene symbols, whatever the organism studied; row order is not kept.

Column: pone.0231131.s003.docx-0-Gene
Caption: on the same plate as previously described [33]. The primers used are shown in **S2 Table**  Composition of the diet.(A: no supplementation, B and C: supplementation at 0.5% and 1% of the total diet composition, respectively, starting at 4 week-old until 40 week-old, and D: supplementation at 1% of the total diet composition, starting at hatch until 40 week-old).(DOCX)  Click here for additional data file
Genes (12): CMKLR1, NOX5, NAMPT, ADIPOR1, SOD1, ADIPOQ, NOX4, RPL15, CMKLR2, CCRL2, RARRES2, ADIPOR2
